Source: Rummagene, which extracts columns of genes from supplementary tables. Genes are given as human symbols even where the study used another organism, and not in the table's order.

Genes (148): BEX3, RPL35A, NACA, EDAR, FOSB, CD3G, RPSA, SLC40A1, KANK1, TAGLN2, TOB1, RPL18, BACH2, RPL9, RPS3, AK5, CXCR4, RPS6, FAM177A1, RPS4X, VIM, FAM153A, TTC19, AREG, CD69, PTGER4, TSC22D3, EPHX2, RPL36, RPS27A, RPS13, TRABD2A, LRRN3, AIF1, FHIT, RPL29, RPL6, RPL19, RPS10, GPR183, CD3E, PRKCA, PCSK5, S100A11, RPS25, SORCS3, EEF1A1, RPL11, PIK3R1, RPS21, RPS23, PLCL1, EEF1B2, S100A10, ITGA6, ANXA2, RPS27, LEF1, PRKN, PLP2, CALD1, EEF1G, AQP3, RPL22, TMEM220, SELL, TIMP1, RPL10, ZFP36L2, RPL12, KLRB1, FKBP11, MAL, GPR171, RPL37, CERS6, CDKN1A, RNF157, LTB, NELL2, IL6ST, RPL14, RPL41, AHNAK, RPL3, NR4A2, LDHB, ACTN1, IL7R, RPS14, RPS5, CNKSR2, RPL39, LDLRAP1, CD8B, RPL18A, MCL1, CCR7, RPL13, NOSIP, KLF6, RPS28, RPS8, TGFB1, CRYBG1, FTH1, RPS29, RPL5, PTGER2, ZFP36, SULT1B1, CRIP1, RGCC, CD55, JUND, TCF7, ANXA1, RPL32, IGF1R, TCEA3, EDA, RPL10A, SCML1, RPL36A, GIMAP7, KLF2, ADGRE5, MYADM, RPL30, ADTRP, RPS18, RPL34, MAN1C1, LMNA, GLIPR1, CA6, LYAR, RPS12, RPS15A, SLC2A3, FAM117B, EZR, FOS, RPS3A, ANKRD55, TNFAIP3, ARL4C, TSHZ2
Column: 12916_2026_5017_MOESM2_ESM.xlsx-Table_S4-Table_S4_Top_50_marker_genes_for_T_cell_subsets_in_different_studies

Genes (179): PASK, CD7, IL32, RORA, RPS3A, CARD16, HSPH1, EDA, CTSC, PTPN13, UST, BATF, GNAQ, RPL14, CRIP2, CMTM8, IL1R2, RPL34, ZFP36L2, HLA-DRB1, AP3M2, MAL, NDFIP1, CD8B, EZR, TNFRSF4, CREM, IFI6, PIM2, GLRX, ARID5B, EEF1G, RPS12, RPL29, ANK3, RPL22, TAB2, RPL32, RPS4X, SERINC5, FAAH2, BACH2, HIVEP2, LTB, RPL10A, RPL11, RPL18A, TNFRSF18, DUSP4, ICA1, ACTN1, TBC1D4, WDR74, CD8A, CD74, PRKCA, ADAM19, SC5D, TIGIT, GBP5, HSPD1, RPL10, SAMD12, RPS3, SESN3, RPL12, ALOX5, RPS20, NACA, RTKN2, GADD45A, CSGALNACT1, CCR7, RPS23, DGKA, RPL9, KLF3, RPS6, HSP90AB1, TNFRSF1B, PAG1, KLF2, LEF1, MB21D2, YBX3, RASGRF2, GBP2, BTG1, TNFRSF9, RNF125, RPS18, CD55, ZNF331, RPS14, RPS8, PIK3IP1, LAIR2, TESPA1, HLA-A, LAYN, INPP4B, ABLIM1, NOP53, RPL30, NELL2, RPL21, STAM, IKZF2, RPS27A, SOCS3, IL7R, RPL19, RPL5, HTATIP2, RPS13, PDE3B, SARAF, TRADD, SVIL, RPL3, IL2RB, CCR8, FMN1, LDHB, AIF1, RPL13, HSPE1, IL2RA, RPL18, BICDL1, PMAIP1, RPS25, CTLA4, FAM177A1, CRYBG1, CD248, EGLN3, YPEL5, CNOT6L, BCL2, LEPROTL1, CDC14A, RGS1, UGP2, PGAP1, CD27, SELL, FOXP3, GK, RPS10, TTC39C, EEF1B2, UCP2, MAGI3, PATJ, SAT1, RPS5, ICOS, NAMPT, ENTPD1, DNPH1, TCF7, RGCC, CAMK4, NR3C2, TIAM1, HSP90AA1, AQP3, GREM2, PABPC1, ARL4C, ANKRD12, TSHZ2, MAGEH1, RPL7, HPGD, RPL31, RPL13A, MGAT5
Column: 12916_2026_5017_MOESM2_ESM.xlsx-Table_S4-Unnamed_1

Genes (186): YPEL5, C1orf21, ATP5MC2, LIMS1, GNLY, CCR4, CTLA4, P2RY10, CREM, LY96, EEPD1, CD82, SPOCK2, IDS, CCDC167, LEF1, DGKA, JUND, SELL, PRSS23, KLF2, G3BP2, NOSIP, RORA, GZMB, HOPX, RNASET2, IL6ST, TBX21, MCF2L2, CD8A, FLT3LG, FLNA, CNOT6L, TRADD, MCUB, GZMH, TENT5C, MYO1G, ARHGAP45, ZNRF1, SH3BGRL3, AHNAK, TUBA4A, TGFBR3, LGALS1, LEPROTL1, ITGB2, FCRL6, TRAF3IP3, ESR1, RNF125, AIF1, EML4, NPDC1, F5, GIMAP7, ZEB2, ADGRG1, KIAA0825, PDCD1, ANKRD55, C1orf162, CCR6, TOX2, OXNAD1, ITM2A, C12orf75, BTG1, SLAMF1, CTSB, RGCC, HCST, TMC8, KLRG1, IFITM2, GPR183, CX3CR1, TC2N, BIN2, ABLIM1, CD8B, ZFP36L2, ADD3, CTSW, CD200R1, S1PR5, SARAF, NKG7, CD3E, ST8SIA1, SYNE1, BICDL1, ZNF683, CRIP1, KLRB1, TLE5, TNFAIP3, MYC, EZR, MAL, PLEK, S100A6, CD52, SMCO4, ANXA1, CXCR4, SELENOH, TRABD2A, RPS26, ITGB1, RPS27, DNPH1, TXK, PLAC8, PASK, TNFSF10, KLRD1, S100A4, ATM, FGR, CD4, FCMR, MYO1F, SAMD3, COTL1, TBC1D4, STAT4, FHIT, TSC22D3, TESPA1, RIPOR2, HNRNPLL, ICOS, IL7R, RASGRP2, RPS29, LDLRAP1, FOXP1, PRF1, ARL4C, INPP4B, TXNIP, CCR7, TGFBR2, CORO1B, MAF, CTSL, ARID5B, CD2, LTB, FAM177A1, TPST2, MAML2, CCL5, CD28, TRAT1, MATK, EFHD2, ACTN1, CD3D, NHERF1, SCML4, CRYBG1, LDHB, EMP3, PTPN13, TCF7, LPAR6, ADAM19, CST7, SGPP2, CAMK4, LMNA, EIF3E, SERINC5, RNF214, CD44, FYB1, PDE4D, MYADM, TSHZ2, FGFBP2, SC5D, FCGR3A, CXCR3
Column: 12916_2026_5017_MOESM2_ESM.xlsx-Table_S4-Unnamed_2

Genes (192): CMPK2, TNFSF9, IFIT3, P2RY8, STAM, XAF1, DGKH, FLNA, SETD7, GZMB, CDK14, USP18, PLSCR1, CGAS, IFI27, DNAJB4, RNF213, CST7, RTKN2, TIGIT, DSTN, CTLA4, SPON2, EFHD2, EIF2AK2, TBC1D4, PARP14, PARP9, MAST4, KLRD1, CCL20, IFI44L, DEDD2, ICA1, PPM1K, HSPE1, MRPL18, DUSP4, FCGR3A, FIRRM, ANKRD37, CPNE2, CCDC22, FOXP3, SAMD9, DUSP16, AHSA1, IFIT1, DNAJA4, ICOS, UBB, LITAF, STAT1, HLA-DPA1, IER5, CD99, HSPB1, GZMH, MX2, HLA-DPB1, HACD1, SYNE1, TNF, SERPINH1, BST2, S100A4, LY6E, F5, HAPLN3, IFI6, ZFAND2A, GNLY, RGCC, HLA-DRB1, MARCHF3, GBP1, DDX60L, CYBA, IRF7, C12orf75, NEU1, SGPP2, SLFN5, SELPLG, PLCL1, MX1, CACYBP, DNAJB1, ADRB2, LAP3, CD2, IL7R, BAG3, IFIT2, UBC, ZC3H12D, IER5L, ISG15, RSAD2, CSF2RB, PRF1, GBP4, IL32, IFI44, PELI1, TNFRSF4, NABP1, OAS1, DNAJA1, IL7, ENC1, PIP5K1B, IL2RA, EPSTI1, CCL4, TRIM22, CD8A, PHLPP1, DRAP1, PPP1R15A, ZEB2, JUN, HSP90AA1, TNFSF10, SRSF7, OASL, TNFRSF1B, OAS2, CD8B, UBE2L6, GZMA, CCR4, FANK1, FGFBP2, IFITM1, IFNG, JUND, TGFB1, NR4A1, HSPD1, LGALS9, SAMD9L, HSP90AB1, NKG7, BHLHE40, ISG20, S1PR5, HSPA1B, HSPH1, IFI16, ITGB2, DOK2, IFI35, IKZF2, HSPA8, CHST7, TAFA2, SLC16A10, TMSB10, OAS3, GCNT4, PRSS23, TNFSF14, B2M, ADGRG1, ITGB1, CD69, SP110, HS3ST3B1, ANXA1, DLGAP1, TTN, CHORDC1, SH3BGRL3, S100A10, SP100, TSPYL2, SHFL, HSPA6, CASK, KLF3, FKBP4, CD3D, C1orf21, HSPA1A, CCL5, CD52, CTSW, HERC5, TUBA4A, LGALS1, ADAM12
Column: 12916_2026_5017_MOESM2_ESM.xlsx-Table_S4-Unnamed_3

Genes (144): LCK, LEF1, LAIR2, ICOS, IFNG, EOMES, PTPRCAP, IL32, RIPOR2, COL6A2, HP, ZNF683, APOC3, NEU1, DUSP2, HLA-DQA1, GZMK, TTR, FGFBP2, GIMAP4, GZMA, IFITM2, TSPO, PSMB9, LYAR, PYROXD2, JUN, TOMM7, CTSW, KLRB1, CD4, NDUFB9, BTN3A2, ITGB1, KLRG1, CORO1A, PPP1CA, APOA1, PLAAT4, HLA-DRB1, FOSB, RGCC, PFN1, RESF1, KLF2, NOSIP, ZBTB38, CCR7, CD52, TNFAIP3, THEMIS, BTG1, GIMAP7, ZFP36L2, HLA-DPA1, RPS26, HSPA1B, TC2N, LGALS1, SLAMF6, HSD17B10, EEF1B2, SARAF, EEF1G, UBA52, S100A9, ITGB2, C12orf57, NDUFB10, TNF, ID2, CD2, MYADM, CD8A, SELL, C1orf162, NBEAL1, LTB, CCL4L2, HLA-DRB5, S100A6, GZMM, TSC22D3, HCST, AOAH, GIMAP1, PLXND1, LTBP4, ARPC5L, DENND2D, HLA-DPB1, EIF3E, AMBP, JUNB, CD40LG, CD69, NKG7, CXCR4, SRSF7, IL7R, PYHIN1, TENT5C, NOP53, TRAF3IP3, PRF1, FRY, S100A4, LAIR1, BTG2, PAXX, SPOCK2, NDUFS7, CD74, KLF6, CMC1, APOA2, CD99, MYL12A, GNLY, DNAJB1, HSPA8, TCF7, BICDL1, CD320, DNAJA1, CCL5, ANXA1, TF, PLEK, JUND, APOBEC3G, UQCR10, ALB, CD3D, GZMH, TSPYL2, PPP1R18, SAMD3, RACK1, CD3E, CST7, TXNIP, CD8B, RORA
Column: 12916_2026_5017_MOESM2_ESM.xlsx-Table_S4-Unnamed_4

Genes (183): SYNE2, TC2N, TMC8, HLA-DRB1, HLA-DPA1, PKM, CCL4L2, DOCK3, CHI3L2, NKTR, SH2D1A, TBC1D10C, GPX1, CD200, DGKA, AHI1, SRGN, BBLN, SLC16A10, GAPDH, ICA1, SMCO4, AIF1, AAK1, TNFRSF25, CISH, NPM3, CD55, PECAM1, BACH2, PTPRK, TNFSF9, LIMS1, NBEA, CPNE2, GZMK, TNFRSF18, PCSK7, PGAM1, CRTAM, TIGIT, PSMA1, ACAP1, CXCL13, ICA1L, TRAT1, ZBED2, EZR, RPS27, YBX3, PTPN13, TNF, CD96, UBE2E2, NFATC2, NT5E, LEF1, TENT5C, NOSIP, CD3D, GK, PPP1CC, LTB, DUSP4, PASK, GOLGA8A, PLAG1, SLA, PTPRCAP, FKBP5, ENC1, TRAF3IP3, CD74, CA6, LAT, THADA, GLIS3, IL32, S100B, CST7, RAB27A, CAV1, HLA-DPB1, CMC1, CNKSR2, NUCB2, CD2, ACTN1, N4BP2L2, NMB, ATP5MC3, BCL11B, CD6, CD3G, SPOCK2, HLA-DQB1, DNAH6, OXNAD1, OCIAD2, EVL, SRSF7, CD52, NR4A2, CARS1, CD3E, CCL4, PCSK5, NRCAM, KLRB1, RNF19A, DUSP2, NAA50, TOX2, CD8B, RBL2, PFN1, NR3C1, H2AZ1, EEIG1, PDCD1, NME1-NME2, CCL5, SRRT, HNRNPLL, COTL1, NELL2, MAF, CPM, TRABD2A, RGS1, SH3RF3, TUBA4A, GOLGA8B, YPEL5, HLA-DRA, HLA-DRB5, JMJD6, RPS29, CARMIL1, CLEC11A, CXCR5, LCK, SCML1, PIK3R1, RNF213, CD8A, TPST1, FAM117B, IL7R, FABP5, IL6ST, PDE7B, ATM, CXCR4, CLDND1, HLA-DQA1, GZMA, EMB, GNG4, BCL2, TOX, ZNF331, ITM2C, NR4A3, IKZF1, PTPN7, BTLA, LYST, SPINT2, SIT1, PRKN, LAG3, ITM2A, ARMH1, RGCC, CCR7, LDLRAP1, SNTG2, CEMIP2, TNFRSF4, CD40LG, GIMAP7, CORO1B
Column: 12916_2026_5017_MOESM2_ESM.xlsx-Table_S4-Unnamed_5

Genes (178): KLRC3, HLA-DRA, SYTL2, TCP1, TNIP3, HLA-DQB1, HMGB2, FN1, JAML, TSPYL2, NR3C1, CACYBP, CXCR3, GZMA, KLRC1, KIR2DL4, FOS, FOSB, CD8A, ENTPD1, CXCL13, TNFRSF25, ZFAND2A, IL32, MAF, LDLRAD4, NR4A1, CTLA4, BAG3, IER2, AOAH, AREG, UBB, HSPH1, RGS2, RHOH, LAYN, HSPB1, DUSP4, BICDL1, CBLB, GABARAPL1, PLP2, TNFAIP3, PCNX2, HSPE1, CLEC2D, HSPD1, CLIC5, ITM2A, NMB, KIF20B, CCSER2, SMIM3, EPHA4, HSPA6, PTPN22, CORO1B, EIF4EBP1, MAP3K8, HLA-DQA1, IER5, SPOCK2, RBKS, HSPA1B, ITGAE, TMIGD2, MT-ND2, PDCD1, RGCC, CD2, JUN, MT-ND4, RBPJ, RNF19A, DAPK2, DNAJB4, HOPX, CXCR4, ICOS, DUSP1, CD160, ITM2C, CD63, CD8B, BATF, ST8SIA1, ATF3, CD44, CD69, APOBEC3H, CCL4, BIRC3, AHSA1, CREM, FCER1G, RORA, JCHAIN, LYN, TRAT1, FAM3C, SKIL, DNAJB1, GADD45B, RHOB, CKAP2, SERPINH1, SLA2, NEU1, LGALS3, DZIP3, SYTL3, KIAA0825, NR4A2, EGR1, DNAJA1, KLRB1, TNFRSF4, SESN3, PMAIP1, GPR15, SLF1, YBX3, TNF, GGA2, TPRG1, AHI1, CAPG, GPR171, HSPA8, ZEB2, CCL5, FAM107B, PDE4B, HSP90AB1, RANBP2, CD96, NIBAN1, HSP90AA1, PLPP1, MRPL18, ZNF331, CD200, GEM, RGS1, TNFRSF9, ITGA1, DUSP2, TNFRSF18, IFNG, HSPA1A, CD6, TSHZ2, TIGIT, CD3D, CD3E, CD7, UBC, FKBP4, IGFL2, ARID5B, DNAJA4, JHY, CHORDC1, SAMSN1, SOD1, DNAJB6, KLRD1, KLF6, ATP8B4, SERTAD1, SH2D1A, KLRC2, LYAR, PPP1R15A, ANXA1, P2RY10, BTG2
Column: 12916_2026_5017_MOESM2_ESM.xlsx-Table_S4-Unnamed_6

Genes (171): H4C3, GPR15, GZMA, ANP32B, CLIC1, ATF3, PRR5L, CD69, CX3CR1, PLEK, GZMB, STMN1, CD8A, ATP5F1E, SH3BGRL3, LCP1, PARP8, FGFBP2, HSP90AA1, KLF6, TSPYL2, NR4A1, SPOCK2, ANKRD28, TMEM106C, DNAJB1, SYNE1, PROK2, MYO1F, TGFBR3, FRMPD3, CENPF, HMGN2, ATAD2, CD96, PLP2, CD8B, ITGA1, HLA-DRB5, C1orf21, HOPX, CTSW, THEMIS, ITGAL, PCNA, RPA3, CD99, RRM2, RBPJ, CCL4, LGALS1, VIM, PTPN22, FCRL6, XCL2, TOP2A, S100A10, PGK1, TMPO, AHNAK, ARHGAP26, ZFP36, CKS1B, BIRC5, ATP5MG, MKI67, COTL1, S100A4, MYADM, GAPDH, DUT, CLSPN, ITGB2, CST7, CD63, CXCR6, SETBP1, XCL1, JAML, CCL5, HSPA1B, HLA-DPA1, C12orf75, SYTL3, NLRC5, PCLAF, CAPG, HMGB2, LAIR2, S100A11, APOBEC3G, CENPM, CD55, GNLY, NKG7, H2AZ1, HLA-DPB1, GZMH, GZMK, HLA-DRB1, VCL, CD52, GABARAPL1, SMC4, IL7R, NUSAP1, ITGAE, RHOB, GLUL, ITGB1, ITM2C, A2M, KLRD1, RAN, LDLRAD4, PPP2R2B, PRF1, DNAJC9, TUBA1B, ANXA1, CRIP1, UBE2S, ANP32E, TUBB, CD7, DUSP4, PDE4D, SMC2, ID2, JUN, FLNA, ALOX5AP, GRAP2, HSPA1A, LTB, SAMD3, S100A6, SMIM3, CXCR3, PZP, MVB12B, PTTG1, FOSB, CLDND1, UBE2C, CDK1, TPX2, ZEB2, ASPM, CXCL13, TNFAIP3, ARHGAP10, HMGB1, HLA-DRA, EMB, ANXA2, TYMS, H2AZ2, DEK, KLRG1, GAB3, PATL2, CYBA, CLU, UBC, RAP1GAP2, PTPRM, RANBP1, PPP1R15A, PTGER4, MCM7
Column: 12916_2026_5017_MOESM2_ESM.xlsx-Table_S4-Unnamed_7

Genes (173): XCL2, EIF3E, PLXND1, LYN, CD2, FXYD5, SYK, IL2RB, RPS27, EVL, FOSL2, MYC, SLAMF1, SH2D1B, TLE5, NRIP1, LAT2, SYTL3, KLF3, CD7, TNFSF13B, IL12RB2, SKAP1, VPS37B, KLRD1, RORC, TMIGD2, AREG, GIMAP4, SCRN1, FCER1G, CCL20, DONSON, ACTN1, ME1, GIMAP7, TCF7, LCK, FAM177A1, KLRC1, PLCG2, ABCB1, ZBTB16, TXK, C1orf162, TYROBP, GYG1, RTKN2, RUNX2, KRT86, GBP5, NPM1, PIK3R1, GZMK, ARHGDIB, HPGD, MAL, SLC4A10, TRABD2A, AAK1, CEBPD, LDLRAP1, APMAP, CYTH3, FOXP3, FOXP1, NOP53, AOAH, EEF1B2, KLF2, UQCRB, CD3G, NCR1, ADTRP, PLD1, ATP5PO, RASGRP2, CD3E, COLQ, LDHB, FYB1, RASGRP1, FCMR, MATK, DPP4, ELOVL4, GSTK1, PBXIP1, KLRF1, IKZF2, IL18R1, CLIC5, LTK, B3GNT7, IL4I1, BCL11B, SCART1, MAP3K8, ITGB1, ABLIM1, CCR7, CCL3, TSHZ2, RACK1, IL32, GSTP1, SLFN5, CD52, MYO1D, CEMIP2, LIMD2, CD38, CFH, CMC1, RPS10, ADGRG3, LAT, NCAM1, S1PR4, S100A4, NEO1, IFNGR1, ETS1, METTL24, AIF1, CLIC3, AQP3, ATM, UCP2, SIPA1L2, SPON1, PIM2, KIF5C, NKG7, CORO1A, TOMM7, KLRB1, UBA52, IFITM3, S1PR5, TRAF3IP3, JAML, NOSIP, MCTP2, RPS15A, EPB41, SH3YL1, NCR3, APBA2, KCNQ3, IFITM2, PLAC8, CD3D, RIPOR2, TLE1, MAFF, CD160, NR4A2, PERP, REL, IRF8, ABCA1, LEF1, ADAM12, SELL, FHIT, VAMP2, PCSK7, LTB, XCL1, RCAN3, CD27, SELPLG
Column: 12916_2026_5017_MOESM2_ESM.xlsx-Table_S4-Unnamed_8

Genes (188): CTLA4, IL2RG, BTG3, RASGRP2, RUNX3, DNPH1, CEMIP2, LAT2, NCAM1, CTBP2, CREM, GZMM, BATF, L3MBTL4, CLIC3, TUBA4A, SRSF2, SPON2, AKR1C3, KLRC1, KLRC3, PBXIP1, LTB, IFNG, NOSIP, ZFP36L2, TENT5C, MAL, CCR7, FOXP3, TLE5, GFOD1, ACTN1, PTPN12, CD3E, EIF3L, CCND3, PPM1L, TBC1D4, TCEA3, CTSC, LYN, BIRC3, CD8A, GPSM3, HLA-DRB1, PLAC8, LINGO2, ZMAT4, TYROBP, SYK, ZNF595, IL2RB, IFRD1, TCF7, ZFP36, CTSW, SRSF7, UXT, SLCO4C1, NOP53, PMAIP1, NUCB2, RTKN2, ARID5B, C1orf162, IGFBP7, VPS37B, EEF1B2, AOAH, DONSON, LDLRAP1, SELENOH, EIF2S3, GZMK, SPINT2, MYOM2, PTGDR, ZEB2, AIF1, ZNF331, LAIR2, CD74, FHIT, CCL4L2, CORO1B, SELL, SH3YL1, CLEC2D, ICOS, LDHB, DUSP2, PHLDA1, DUSP4, FAM177A1, P2RY10, STMN3, CDC25B, SH2D2A, SPOCK2, TNFRSF18, CXXC5, CHST2, CXCR6, CCNH, PSIP1, PIK3R1, IKZF2, NR4A3, BNC2, FCER1G, CD3D, CD27, XCL1, ATM, TXK, LEF1, HLA-DQA1, NCR1, LITAF, TNFRSF9, GNLY, CMC1, TRABD2A, CCL4, IL32, ATP8B4, LDB2, CD160, FLT3LG, VAMP2, STAM, XCL2, NR4A2, GADD45A, GABARAPL1, ALKBH7, RGS1, MYC, CRTAM, CARD16, ADD3, SH2D1B, TIGIT, HIPK2, PLCG2, KLRF1, TNFRSF4, CST7, BIN2, CD38, HOPX, MLC1, CD2, BRD2, EIF3E, ARK2C, DUSP5, IL7R, ITGAX, IL2RA, CCL5, SH3BP5, MCTP2, LAYN, TRAF3IP3, YPEL5, SIGLEC7, SMDT1, CACYBP, KLF2, SOD1, CD300A, UGP2, BIN1, KIR3DL1, RIPOR2, SYTL3, FBL, HLA-DRB5, CD48, SLA2, GBP2, KLRD1, CCL3, HLA-DPB1, S100A4, CYTIP
Column: 12916_2026_5017_MOESM2_ESM.xlsx-Table_S4-Unnamed_9

Genes (168): LGALS3, CACYBP, TNFRSF4, ADAM19, CD8A, SLC1A4, CD7, HSP90AA1, CCL20, H2AZ1, ANP32B, TYMS, PLEK, PMAIP1, HSPA8, ITGAE, S100A4, JAML, PKM, NCDN, SPOCK2, GNLY, KIAA0319L, LPXN, H4C3, CD27, SGCD, CTSW, FKBP1A, HOPX, ANXA5, TANK, LAYN, AOAH, C1orf21, CD63, TPI1, ACP5, A2M, PTTG1, PFN1, FKBP4, LYAR, TK1, SYNE1, PCLAF, DNAJA1, LSP1, CCL4, CORO1A, FURIN, IL2RA, CD2, CST7, ASPM, CD8B, PZP, PYHIN1, CLDND1, IL32, ABCB1, GNA15, HLA-DPB1, STMN1, CTSH, ANP32E, BATF, KLRC1, CXCL13, CCL5, IL17F, PLIN2, PDCD1, GAPDH, RGS1, RANBP1, PCNA, NDFIP2, GALNT2, SH3BGRL3, GZMM, CD74, C12orf75, MSC, COTL1, HSP90AB1, KLRB1, CAPG, ENTPD1, CX3CR1, MYBL1, IL17A, LMO4, LGALS1, BHLHE40, NKG7, HMGB2, SAMD3, SQSTM1, PHLDA1, CD3D, PIK3AP1, ENO1, KLRD1, TIFA, EPB41L4A, IKZF2, ICOS, GZMB, DUT, DUSP4, MKI67, DTHD1, SLA2, PDCD4, RAN, TUBA1B, LTB, SMC4, ALOX5AP, NUSAP1, TPX2, CCR6, TNFRSF9, HMGN2, RORA, TNFRSF18, CORO1B, DUSP2, SAMSN1, KIR3DL2, CXCR6, DNPH1, KLRG1, LAG3, SOX4, GZMH, CENPF, FOXP3, PKIG, CTLA4, SLAMF7, HLA-DRB1, ZEB2, ATP2B4, VCAM1, RRM2, HLA-DRA, TOP2A, PTMS, AHR, TUBB, ZNF683, GZMA, KLRC4-KLRK1, FCRL3, KIR2DS4, PGK1, GABARAPL1, UBE2C, TIGIT, HAVCR2, RBPJ, HLA-DPA1, HLA-DQA1, PRF1, CTSD, LDLRAD4
Column: 12916_2026_5017_MOESM2_ESM.xlsx-Table_S4-Unnamed_10

Genes (142): RPS15A, RPL11, EEF1A1, EEF1G, SERPINH1, RPL29, CD3E, RPL10, ABLIM1, GZMK, TESPA1, RPL32, LDLRAP1, RPL22, RPL37, CST7, C1orf162, IFNG, RPS13, CCND3, RPSA, SOD1, SLC40A1, CCL4, TMC8, BAG3, S1PR1, HSPB1, TNFSF14, MRPL18, DNAJA4, RGS2, DGKA, IFITM1, ATM, HSPH1, RPL34, ITGA6, RASA3, HSPA6, GIMAP5, RPL18, CACYBP, AHSA1, KLF2, LTB, RPS8, GPSM3, FHIT, CD8B, CD27, RPS10, RPS6, UBB, RPS5, RPS3, HSPE1, RPS25, TNFSF9, IL7R, MAL, RIPOR2, TRAF3IP3, DNAJA1, FLT3LG, EEF1B2, NOP53, STMN3, ACTN1, ARHGAP15, TXK, SUN2, RPS4X, RASGRP2, DYNLL1, RPS3A, PPP1R15A, RPS27, CYCS, RPL6, RPL30, ARHGAP45, DNAJB4, CCR7, HSP90AA1, RPS28, DNAJB1, RPS18, DEDD2, CCL5, TLE5, RPL3, HSPA8, TC2N, HSP90AB1, CD3G, HSPA1A, RPL14, PLAC8, CHORDC1, CD48, DUSP1, FKBP4, NR4A1, TMEM123, SCML4, RPS23, CLK1, NEU1, HSPA1B, JUN, CCL4L2, RPS12, SARAF, DOK2, HSPD1, TRABD2A, TCP1, RPL10A, LDHB, RPL19, TCF7, RPL35A, CISH, ANKRD37, SORL1, ZFAND2A, ATF3, NOSIP, ADD3, GIMAP7, RPS27A, RPL13, SELL, RPS14, RPL5, UBC, LEF1, RHOB, CMC1, XCL2, INPP4B
Column: 12916_2026_5017_MOESM2_ESM.xlsx-Table_S4-Unnamed_11

Genes (147): TUBA1B, SMC4, JUND, YPEL5, PIK3R1, IKZF1, H4C3, MYOM2, CD8B, FOS, REL, GZMK, ZFP36, TYMS, SAMD3, FTH1, PRF1, HMGB1, PYHIN1, NKG7, RRM2, IFITM1, CCL5, COTL1, TUBB, C12orf75, GPR183, UBE2C, IL7R, ADGRG1, ACTB, NR4A2, PPP2R5C, GZMM, TXNIP, PFN1, BTG1, MKI67, KNL1, H2AZ2, VIM, CST7, CSRNP1, CMC1, UBE2S, CD3D, CCNB2, TUBB4B, TPX2, BIN2, ASF1B, EIF1, S100A4, CTSW, TTC19, STMN1, IL32, CFL1, TK1, PRMT2, GZMH, KLRG1, GAPDH, PDE4B, H1-5, ABHD17A, DUSP2, MYBL1, XCL1, PPIA, CD2, COX8A, KLF6, TUBA4A, NUSAP1, BIRC5, XCL2, JUNB, TSC22D3, CD44, RPS27, ANXA1, CDC20, HCST, TOP2A, CDT1, FGFBP2, CD52, CENPM, SLC2A3, SMC2, HMGB2, HMGN2, PATL2, FCRL6, GIMAP7, BTG2, ZFP36L2, ATP1B3, CD3G, DHFR, ASPM, MCL1, CCNA2, RPS10, LYAR, TRAF3IP3, METRNL, CDK1, ZWINT, CD69, H2AZ1, PCLAF, CKS1B, RGCC, LCK, GZMA, TNFAIP3, PTTG1, FAM177A1, PKMYT1, ZNF331, CD8A, CD3E, CDKN3, HOPX, CREM, DUSP1, LMNA, SRGN, TENT5C, CX3CR1, KLRD1, GZMB, FOSB, GNLY, NR4A3, CENPE, SYNE1, HLA-DRA, DUT, H2AC14, CXCR4, CENPF, EZR, DEK, MYADM
Column: 12916_2026_5017_MOESM2_ESM.xlsx-Table_S4-Unnamed_12

Genes (139): SIRPG, GNLY, FKBP1A, GEM, CD3D, CD160, FOS, CCL4L1, GZMB, ETV1, LYAR, KIR2DL4, CD52, ENTPD1, LST1, GZMA, RPL39, CD3G, PFKFB3, RORA, ALOX5AP, GALNT2, CD3E, ZC3H12A, HAVCR2, TRAF3IP3, GPR65, DUSP2, SLC4A10, IFNG, ACP5, NINJ1, DUSP1, GZMM, KRT86, ZBED2, RPS12, KLRB1, RPS27A, CTSD, TTC39C, NCR3, CCL4, SAMD3, CD7, GIMAP7, CEBPD, TNFRSF18, HCST, RPS21, PKM, CD27, RPL41, NFKBIA, SNAP47, LCK, PHLDA1, ITGAE, NKG7, CD82, CCL3L3, VCAM1, CTSW, ZBTB16, RPS10, CD2, KDM6B, GZMK, RPS25, CD83, CXCL13, RPL36A, GIMAP4, RPS28, CD8A, CD63, TXNIP, ADGRE5, RPL14, RPS15A, CMC1, BCL2A1, KLRG1, TMIGD2, CST7, TIGIT, GAPDH, JAML, RBPJ, NFKBIZ, IL7R, HPGD, HLA-DRB1, TIMD4, IL32, ZFP36, AQP3, TNFAIP3, PRF1, MT2A, PDCD1, CXCR6, LAG3, CD69, CCR6, BATF, RGS2, MYADM, TNFRSF9, CCL3, RGS1, CTLA4, PPP2R5C, RPS14, RPS29, RPL26, LAYN, PARP8, RPL30, CCL5, RPS3, RPS27, RPL17, HLA-DRA, SLC7A5, REL, MYBL1, LYST, FEZ1, ERN1, CCDC107, CCL20, NFKB1, GZMH, RPL34, DUSP4, PTMS, IFNGR1, CD8B
Column: 12916_2026_5017_MOESM2_ESM.xlsx-Table_S4-Unnamed_13

Genes (135): CTSW, TC2N, PTPRCAP, TUBA4A, RPL19, LIME1, RPS13, KLRG1, ZAP70, CCR7, LYAR, NHERF1, TSHZ2, GIMAP7, GZMM, AKNA, RPS3A, TXK, PPP1R18, KLRF1, GIMAP1, PLAC8, CD52, RPL7, STOM, ANXA1, CD3E, CCL5, EEF1B2, S1PR5, ABHD17A, RBL2, SAMD3, GBP5, GZMH, RPS5, FGFBP2, RPL5, RUNX3, EIF3E, CORO1A, FOXP1, CD8A, CST7, RPS8, EEF1G, PYHIN1, RPL22, C1orf162, RORA, RPL32, GNLY, C12orf75, CD3G, TMEM123, FGR, ARL4C, RIPOR2, TRAF3IP3, PSMB10, CSK, KLF2, MYO1G, RPL11, RPS12, RPL18, PTPN6, RPL30, CD69, ITGB2, PLEK, ZEB2, NOSIP, ARPC5L, POLD4, CMC1, RPS6, RPL29, ADGRG1, TBC1D10C, RPS10, CISD3, TRABD2A, SELL, IFITM1, HSPA6, PTGDR, SH3YL1, LEF1, LDHB, TCF7, DENND2D, TSC22D3, MATK, FCRL6, NACA, NKG7, IL32, CD247, MAL, CD3D, RPS23, SASH3, SPON2, PRF1, RPS14, LAT, SLAMF7, IFNG, RPL4, RPL34, TXNIP, SARAF, RPL9, EOMES, CNN2, PPP1CA, TPST2, GZMB, IL16, INPP4B, NDFIP1, LDLRAP1, HCST, SYTL3, GIMAP5, DOK2, BPGM, ACTN1, PPP2R5C, KLRD1, DUSP2, LCP2, CD244, TLE5
Column: 12916_2026_5017_MOESM2_ESM.xlsx-Table_S4-Unnamed_14

Genes (131): ITM2A, C6orf62, IL7R, SRSF7, KLRB1, MYADM, RNF125, BTG1, JAK3, FXYD5, RNF19A, KLRD1, EEF1G, RPL6, GIMAP5, ETS1, TENT5C, LTB, CD40LG, SRPRA, CD27, PARP8, TSC22D3, FCMR, JUND, CD52, PPP2R5C, MAL, SARAF, PIP4K2A, CCL5, INPP4B, CST7, THEM4, NPIPB4, RPS18, RPSA, S100A4, FAM177A1, FOSB, TUBA4A, CEMIP2, YPEL5, DDX24, CMC1, CHI3L2, RGS1, AHNAK, CD82, S100A11, TMEM123, LDHB, FYN, ZFP36L2, METRNL, NPIPB5, TRADD, ITGB1, NPIPB3, KLRK1, CPNE1, CDC25B, CCNH, GIMAP7, ZNF331, CXCR4, SLC20A1, GABARAPL1, RSRP1, LIME1, CD69, NLRC5, NOSIP, TLE5, CD8A, EEF2, RPL4, MATR3, ARHGAP15, CRYBG1, LMNA, DENND2D, DUSP2, SEMA4A, RIPOR2, CRTAM, GZMK, TIMP1, RPL36, RPLP0, PVRIG, PTPN22, HINT1, RGCC, PTPRCAP, TOX, EMP3, GZMM, TCF7, ITM2C, CCL4, RPL14, GSTK1, SRSF6, ZFP36, CNOT6L, STAT4, FOS, TRAF3IP3, SYTL3, CCR5, PLP2, CREM, PIK3R1, LEPROTL1, TXNIP, JUNB, SKIL, AKNA, S100A10, RPS8, GPSM3, TUBB4B, RCSD1, FLT3LG, DENND1C, HFE, AQP3, RUNX3, RPL11, CD3D
Column: 12916_2026_5017_MOESM2_ESM.xlsx-Table_S4-Unnamed_15

Genes (136): FLNA, LAPTM5, GPR171, ITGB2, ITGAM, EAPP, CD320, FYB1, EZR, ZFP36L2, RNF19A, CD52, IKZF1, SRSF7, TSPYL2, IKZF3, METRNL, PRDM1, ITGA1, ETS1, TOB1, PLEK, CPNE7, OGA, PRSS23, HLA-C, YPEL5, S100A6, EMP3, RHOH, RGCC, CDV3, AHNAK, GNAS, GNAI2, BICDL1, KLRG1, PIK3IP1, STT3B, PRF1, CD2, EEIG1, C1orf21, FKBP5, PPP2R5C, TENT5C, XCL2, FCRL6, GZMK, BTG1, FYN, CST7, GZMB, SRSF2, EML4, ZNF331, CCL5, HNRNPL, MYOM2, B2M, SH3BGRL3, MYO1F, TLE5, TUBA4A, PFN1, KLF13, LGALS1, SUN2, FAM177A1, CD69, BIN2, FGFBP2, S1PR5, TSC22D3, BCL11B, IFNG, ANKRD28, MDFIC, JAML, PIK3R1, SAMD3, RORA, JUND, LEPROTL1, SCML4, KLRD1, H1-10, KLRB1, TMSB10, S100A4, CD8A, STAT4, CD3G, GNLY, CD99, HOPX, CXCR4, EFHD2, CRTAM, TGFBR3, GZMA, MDM4, CREM, ERN1, C12orf75, NHERF1, RUNX3, ADGRG1, STING1, DUSP4, MYO1G, UBE2S, MT-ND5, PDE7A, DDX17, ANXA1, DUSP2, TXNIP, GZMH, MYL12A, NKG7, PIP4K2A, UBL3, CD81, S100A10, IL32, CD3D, CD8B, RGS1, ITGB1, CD3E, CX3CR1, RBMS1, IL7R, CNOT6L, GZMM
Column: 12916_2026_5017_MOESM2_ESM.xlsx-Table_S4-Unnamed_16

Paper: PMC13579801 (part 1 of 3)
